Paper: PMC10348671
Source: Rummagene, which extracts columns of genes from supplementary tables. Genes are given as human symbols even where the study used another organism, and not in the table's order.

Column: sciadv.adg7417_sm.pdf-8-Gene
Caption: Supplementary MethodsFigs. S1 to S24Tables S1 to S9Legend for movie S1References  Click here for additional data file
Genes (11): ADAMTS2, AHR, CCN2, COL1A1, FN1, IDO1, NPPA, NPPB, SLC7A5, TDO2, TJP1
